Source: Rummagene, which extracts columns of genes from supplementary tables. Genes are given as human symbols even where the study used another organism, and not in the table's order.

Genes (687): TLL2 LAG3 SDR16C5 IL17REL HES7 CLEC4D RNF148 BPIFA1 LRRC73 H1-3 SPRR2A ENPP7 CDC20B NEUROD4 PSG5 GBP5 FOXL2NB TAS2R60 CYP1A1 PDE10A WIF1 KRT78 CUX2 MS4A18 MAFA UTS2B NLRP5 KCNQ5 NMRK2 MYBPC3 IGFL3 TMPRSS11F CRTAM PRSS48 C7orf33 GAD1 EMX2 GPR83 EYA1 LRRTM2 FBXL16 DUSP4 PLAAT1 PDC PROK2 ZNF80 ERFE AGR2 PSG1 FOXE1 APLP1 GC SYT12 ZNF578 SERPINB4 TRIB2 NKX6-2 EPHA7 WIPF3 FCRL6 CD7 PI3 HOXC6 H2BC14 CLEC2A REG1A PNMT LEP FASLG PRB4 SOHLH1 PLET1 MIOX GZMH DGKB IDO1 KRT16 CRHR1 CCL26 CD274 CER1 LY6G6F DSPP MAGEA1 H2AP H4C3 SPIN2A S100A8 ALPG KRT5 SIM1 ALK MROH2B PZP LHCGR SMIM18 CST6 PNPLA5 TRPM3 KRT3 DAZ1 ADAD2 NUTM1 GTSF1 KPRP ARC GFI1 KCNRG COXFA4L2 RPE65 S100A12 AQP5 SRRM4 PRDM8 ERVFRD-1 KCNB2 SHISA7 PRSS50 GPR52 KRT35 SNPH VSTM2L SPACA3 MLN PM20D1 PNLDC1 ERVW-1 HCAR2 PGC GNLY PLEKHG4B SPRR1A SLC22A8 TYMP PLA2G2D TRPV6 GLRA2 TPO NKG7 SECTM1 IL36B CRCT1 MUC5AC ETNPPL SERPINB3 CACNG7 GPR50 TMEM213 ABCG5 GABRG3 TUBA3C S100A7 TCAP ANKRD63 SPRR2D TNNT1 OR52H1 KLHL34 TSPYL6 OR52W1 S100A7A NDST4 SERPINB7 HRH3 VWC2 SLC34A2 CALML3 SEMG1 RFX6 TMPRSS11D POU3F3 PIP ULBP2 HMX1 SBK2 GAPDHS IFNK SPRR2G MUC5B MUC21 UST THSD7B SERPINB2 CLEC3A FAM9B KRT75 SFTPC CAPN6 SLC35D3 MAPK12 HOXD1 PLAAT4 ZNF534 CREB3L1 KIR2DL3 SAA2 CTRB2 AQP3 GZMA ACTL6B DPY19L2 CD244 SCN2A AIM2 CDH22 SLC1A6 ZFP42 CDH9 CLDN8 SYT5 CRYBA4 TLCD3B PNLIPRP3 TREML4 FPR2 MMD2 OR10A5 NEUROD1 ZIC5 POU5F2 FLG SEZ6 BARX2 TMPRSS11E SLITRK4 TFF2 CCL5 CHST8 CTSE SEMG2 NPTX2 MT4 COLGALT2 ANKRD36C ASCL1 EOMES DIPK1C IGFALS PLCXD3 EML5 INSL4 FLG2 NNAT SLC13A2 CLDN6 PRDM9 NXF3 OBP2B CRYBA2 ZNF716 CPN1 H2AC14 GJB5 H3C2 PNLIP SSX1 REG4 C1QTNF8 H1-4 H4C13 CXCL9 KIAA1549L SMC1B NXPH4 CRISP2 HSF5 VSTM5 PCDHB8 ZNF479 HRK PTPRO AFM PDYN FOXL2 TTC24 ANKRD45 CD55 GBP7 DNAAF3 TP63 TGM1 CCL18 H2AC12 MSMB ITGAD KRT76 NCAN PSAPL1 GLYATL2 KRT81 CD5L STMND1 FCGR3B ATP1A3 TRIM54 PAGE1 SLC30A8 ONECUT3 NANOS2 PIWIL1 CCDC160 ENPP3 CPS1 AIRE DIRAS3 TAAR1 IFNG SLC9C2 LRRC53 KCNQ2 APOA2 HPR CFAP46 GPR25 CD164L2 ST6GAL2 RASL10B PTH2R MSH4 IL17C SH2D1B ACSM6 OTOG KLK4 UTS2R KRT4 SLC35F3 ANKRD34C H3C11 ERICH3 CCK XPNPEP2 RARRES1 CALB1 COL9A1 PSG6 NEUROG3 IVL KCTD8 AP3B2 GJA3 LCN6 RNF182 TRNP1 SPMIP10 PSG2 KIR3DL2 SLC5A8 TBX21 TGM5 SNCAIP FAM25A SEMA3D DMRTB1 TMPRSS11A RBP3 MUC7 RAMP1 ISL1 TTC29 HOXC9 H1-1 ALX4 H4C1 GAD2 SMTNL1 ELOVL3 SLC38A8 GCG UGT1A1 CCDC141 ADAM18 AKR1C4 TKTL1 VWA5B2 PAX7 PAK5 HSPA6 CCDC177 MAGEB17 PRSS56 CAMK2N2 HOXC10 LY6G6D SIX4 CHRNA7 PCSK2 REG3G TNFSF9 GFY SKOR2 IGDCC3 FOXG1 OR2T10 PHF21B GJB6 ASPHD2 SPINT4 SLC7A10 VNN1 LY6D GALNT13 SCRT2 PIK3C2G LRFN2 H4C4 SVOPL SSX5 GBP6 LYPD2 TRIM7 ANXA10 NEBL LHX8 KCNC2 SULT1C3 NPSR1 KLRD1 TMEM252 SPRR2F NKX3-1 VRTN GABRP IL36G SLC22A2 RNF17 CHRNA4 OMG ARHGAP36 TRIM72 IL1RN CLDN18 ZNF683 PNMA2 KCNG1 IL1R2 CAPN14 CXCL10 SAA2-SAA4 NTRK3 ALOXE3 CIITA ZFR2 OBP2A TRPC5 CALCB MUC6 HOXC8 SPRR1B INSM1 WNT3A KHDC1 H3C12 BNC1 BAGE5 PLSCR5 HCAR3 CHGB GP2 A2ML1 HMX3 OPRM1 DPYSL5 HTR3A OR2AK2 PAQR9 TMEM132C SLC25A48 AIPL1 IRGM DLK1 KLK13 TCHH SPRR3 NR2E1 KIR3DL1 VSIG1 RAB3B CIB4 FBXO40 H2AC21 IZUMO2 LRRTM1 CHST6 FGF3 ESX1 PBOV1 ZBTB20 ABCA12 MAMLD1 FOXD1 CXCL13 DRGX ACSL6 SLC22A12 H3C3 H3C1 PYDC1 FEV KRT24 KLK11 KRT23 XAGE2 BTBD18 RBP2 CTTNBP2 RADIL SLC10A2 CHRNA2 SNCB HMX2 PSG4 EN1 GATA4 KISS1R SAA1 H4C2 FER1L6 CEL ZIC2 RAX2 PSG9 MUCL3 BRDT SERPINB13 PAEP MT1E MRAP CEP295NL C6orf118 H2BC13 CALCA PLA2G12B LIPC SYN3 RHAG M1AP PLA2G2F KRT6A GBP4 PRDM14 XKR9 PRB1 CALB2 CERS3 COLEC10 FOXR2 ATP2B3 SPTB TAS2R41 EPHA8 KRT6C LHX3 HEATR9 SALL3 PAX2 LHX1 UGT3A1 FGL1 SOX8 CD200R1L UGT1A4 SLC5A5 NCR1 B3GNT4 RPL22L1 IRX2 CD109 WDR49 CNBD2 DCDC2B RD3 REDIC1 KRTAP13-2 SERPINA7 OVCH1 PSG7 FYB2 RDH8 PROK1 CLCA2 SPINK6 DHRS2 TEX26 SLC1A7 KHDC1L FGF20 KIR2DL4 SLC14A1 TAS2R3 DYDC2 ARX IGFL2 KRT2 CALML5 HOMER2 VAX2 IRX4 RNF113B SHISA9 LHX9 OR8G5 ADRB1 CACNG3 NEUROD2 HYAL4 NME9 FGF6 FAM167A C6orf15 NTSR2 HMSD HLA-DOA ZPLD1 CACNG6 MUCL1 ALOX12B KRT13 NAA11 FBXO39 NOL4 ADGRG6 HCN4 SCGB2A2 PRLHR PLA2G2A CLDN10 LRP1B FBXW10 MAGEC1 PRB2 PTPRU HOXC4 IL31RA LY6K FBXW10B LINGO4 MAGEB2 LIPF AKAIN1 HOXC5 H4C5 ADAM29 PRODH2 SP140 SPRR2E PAGE2 SFTPA1 ALX3 TFF1 FGF21 GNAT3 PSG11 FGGY VNN2 SLC32A1 NPFFR1 MAGEC2 TDRD12 CA8 SLC35G6 BHLHA9 TFAP2A H2BC17 GABRG2 KRT14 RAB27B POU4F2 INS SCGB1D2 MMP8 EMX1 BEGAIN MUC16 GRID2 HOXC11 SLC26A9 EEF1A2 CYP4A22 OR1E1 PCDHA1 PAX4 CTSW GAGE2A LYG1 FAM177B TMEM229A
Column: Table_1.xlsx-701_DEGs-genes
Caption: FDR < 0.05 and |logFC| > 1. In total, 701 DEGs were identified ( **Table S1**)  Click here for additional data file

Genes (516): KLRB1 CCL20 ANGPT4 HIC1 CFP SCN9A REN PADI4 ADRB2 APOL6 CD8A FCMR KLRK1 GASK1B LEF1 QPCT ADGRE3 NCF2 PDCD1LG2 CEACAM3 LHCGR PCDHA5 CXCR2 FCRL2 DHRS11 ASGR1 CXCL3 BFSP1 FZD2 ZAP70 TSHR CXCR1 C3AR1 MMP25 CCL4 RASSF4 GZMK ALOX15 ADGRE2 ZNF165 P2RX5 CEACAM8 ABCB9 PVRIG MROH7 SLAMF1 DUSP2 FASLG PIK3IP1 MSC GPR65 CD8B HOXA1 TNIP3 CTSG LILRA4 CCL5 TTC38 ADGRG3 KIR2DL1 P2RY13 SELL ZBP1 NTN3 CTLA4 MEFV CD79A KIR3DL2 EGR2 P2RY14 SSX1 FRMD4A EFNA5 ATP8B4 IFI44L LTC4S TNFRSF4 DGKA INKA2 CPA3 TCF7 CLEC7A TNFRSF10C ZBTB10 TCL1A FCER1A HK3 SLC12A8 MMP9 FOSB CD1D RGS13 LY9 CD33 PGGHG ARHGAP22 CASP5 PSG2 RALGPS2 IRF8 CD300A HPSE NMBR SKAP1 DEPDC5 CLC KIRREL1 FOXP3 CD28 CCL17 KIR2DS4 FZD3 NKG7 LILRA3 UBASH3A BIRC3 UGT1A8 CMA1 HHEX IL5RA BRAF HSPA6 PBXIP1 IL3 FFAR2 IL4R AIF1 VNN1 SH2D1A NPAS1 RENBP S1PR5 MACF1 PLEKHG3 ZNF286A FLT3LG TMEM255A CD3D MANEA IL1A CD1B SLC15A3 RAB27B IL12RB2 RNASE2 MS4A6A TREM2 HCK MAP4K2 SPOCK2 CXCL11 ARRB1 FCER2 PTGDR PLA1A CCR10 KIR2DL4 PAX7 MAP3K13 IL1B CD1C ZNF135 SKA1 GZMA NPL RUBCNL NOX3 C5AR2 SERGEF NPIPB15 CD7 ASGR2 ZNF222 STAP1 PRG2 PRR5L ICA1 GALR1 MEP1A GNLY CDK6 COLQ SOCS1 FRK UGT2B17 ZFP36L2 PNOC SPIB CSF2 MGAM ST6GALNAC4 NCOR2 CSF1 CTSW RRP9 IRAG2 KLRC3 BST1 LILRB2 CD72 RASGRP3 TLR2 HLA-DQA1 MS4A3 S100A12 SEC31B NAALADL1 CHI3L1 WNT5B TMEM156 P2RX1 TPSAB1 ACHE ADAM28 CLEC2D HRH1 PTPRG ITK PTGIR HESX1 TREM1 IL2RB TOP6BL GNG7 CD6 CYP27B1 APOBEC3A CD160 CCDC102B CA8 NIPSNAP3B NOD2 CD40 BCL2A1 FAM174B KCNA3 EAF2 FCGR2B RGS1 P2RY2 GRAP2 CD209 RASA3 TLR7 PPFIBP1 CD68 FPR2 KLRD1 DPP4 LIME1 NTRK1 FRMD8 TBX21 IL4 SLAMF8 HDC CD38 TNFRSF13B SLC2A6 KCNG2 CDHR1 LAIR2 CLIC2 NR4A3 CXCL10 ST8SIA1 CCR6 CD37 FBXL8 DPEP2 PLCH2 CCL8 TRAT1 HTR2B CLEC10A IL33R MMP12 IL17A SIGLEC1 ADGRE1 CD27 C1orf54 CD1A BARX2 BACH2 IL26 CXCL9 WNT7A GSTT1 ADAMTS3 DEFA4 TRPM4 VNN2 GGT5 ACAP1 EPB41 ST3GAL6 PDCD1 ALOX5 LAMP3 PDE6C CCL13 CD2 CAMP SMPD3 STEAP4 MS4A1 MARCO SIK1 FCN1 GIPR LILRA2 ZNF442 VPREB3 ORC1 IL9 BCL11B CCL22 PPBP FAM124B CDC25A TRAF4 SLC7A10 CHI3L2 TXK RADX PKD2L2 CD40LG CXCR6 ADAMDEC1 CXCL13 NCR3 APOBEC3G REPS2 CCR3 MICAL3 CR2 BEND5 MS4A2 DENND5B MNDA PAQR5 CD86 NME8 HPGDS FES TRIB2 RIPOR2 RCAN3 ABCB4 CCL1 OSM IL7R MAGEA11 CDH12 RSAD2 UPK3A IDO1 NLRP3 KYNU ACP5 CD96 CYP27A1 DCSTAMP PDK1 CD79B CCL23 CXCR5 FLVCR2 ANKRD55 PLEKHF1 ZBTB32 CD1E HNMT GPR25 GZMM DACH1 TNFRSF11A CMKLR2 MAK CCL14 GZMH LAG3 STXBP6 MAP4K1 EPHA1 MAP9 IL2RA GPR18 LY86 CD5 CCR5 ETS1 SIT1 CCR7 ELANE CCL19 BPI IGSF6 TYR IL5 CD4 APOL3 SLCO5A1 GPR183 EPN2 H2AC8 AQP9 BCL7A TGM5 CSF3R KLRG1 PMCH C5AR1 CST7 AIM2 TEC MAST1 MXD1 NFE2 CD180 HLA-DOB PTGER2 TNFAIP6 IFNG FPR3 TRPM6 CD19 AZU1 CRTAM CHST15 HAL GYPE CLEC4A LCK PASK CXCL5 CD244 P2RY10 RASGRP2 IFNA10 PLA2G7 PRF1 CCL7 BRSK2 CHST7 BANK1 IL18R1 GFI1 CD69 CCND2 ETV3 BMP2K CRYBB1 DAPK2 LTA GPC4 BLK RPL10L TNFSF14 CCL18 BTNL8 CCR2 LTB DSC1 ZNF324 CD22 BHLHE41 IL12B GPR19 FCGR3B RNASE6 CEMP1 COL8A2 LST1 IL18RAP SAMSN1 GZMB GPR171 LAT RRP12 TREML2 EBI3 CD70 SMPDL3B SIRPG PGLYRP1 FPR1 SP140 KLRC4 CRISP3 MZB1 VILL MYB AMPD1 SPAG4 CD3E PTPRCAP TEP1 GAL3ST4 IL7 TNFRSF17 CD80 ICOS MBL2 SLC12A1 DHX58 CD3G TLR8 CDA KLRF1 CREB5 MAN1A1 IL21 CD247 RYR1
Column: Table_3.xlsx-CIBERSORT-LM22-Gene_symbol
Caption: Click here for additional data file

Paper: PMC9585257
